Source: Rummagene, which extracts columns of genes from supplementary tables. Genes are given as human symbols even where the study used another organism, and not in the table's order.

Genes (491): AATF ABLIM3 ABR ACTN1 ACTN4 ADD3 ADGRB2 ADH5 AFDN AFF4 AIFM1 AKAP9 AKNA AKT3 ALB ALDH3A2 AMY2B ANK3 ANKFY1 ANKRD11 ANKRD12 ANKRD26 AP1B1 AP2A2 AP2B1 AP3D1 APBB2 APC API5 APLP2 APOL1 APP APPL2 ARFGEF3 ARFIP1 ARHGAP22 ARHGAP24 ARHGAP25 ARHGAP31 ARHGAP4 ARHGAP5 ARNT ARRB1 ATG3 ATN1 ATP1A3 ATP2B1 ATP5MG ATRX BAIAP2 BAZ1A BCAS1 BDP1 BEX4 BHLHE41 BICD1 BLM BMP2K BPTF BRD10 BRD7 BZW2 CALCOCO2 CALM2 CASKIN1 CCAR1 CCAR2 CCDC88A CCNT2 CD22 CDC40 CDR2L CDS2 CERT1 CHAF1A CHD4 CHGB CKAP4 CKM CLASP1 CLTC CLU CNN3 CNOT2 COG6 COL1A2 COPB1 COPS2 COPS5 CPA1 CPAP CPB1 CREBBP CREBZF CRYAB CSN2 CSNK1D CSNK2B CTNNB1 CUL3 CUL5 CUL7 CWC15 CX3CR1 DCTN2 DDX17 DHX9 DNAJA1 DNAJA3 DNAJC4 DNALI1 DNM1 DNM2 DOCK11 DOCK9 DRG1 DROSHA DST DYNC1H1 ECD EEA1 EEF1G EHBP1 EIF2AK1 EIF2S2 EIF3B EIF3I EIF3M ENO1 ERBB2 ETV1 EZR FAF1 FAM153A FAM50A FEZ1 FKBP3 FLNA FLNB FMOD FNBP4 FNTA FTH1 FTL FUBP1 FUCA1 FUS GAK GAPDH GAS7 GCC2 GFAP GIT1 GOLGB1 GRIPAP1 GSN GSTP1 GTF2I GTF3C2 GTF3C3 HAX1 HDAC9 HDLBP HEPH HERC1 HIP1 HIPK2 HK1 HMGB2 HMGCR HMGXB4 HNRNPA1 HNRNPA2B1 HNRNPH1 HNRNPU HSP90AA1 HSPA4 HSPA5 HSPD1 HSPG2 HSPH1 HYPK IFFO1 IFT57 IQGAP2 ITPRID2 ITSN2 JAKMIP1 JUP KALRN KDM2A KIF21A KIF3A KLF10 KLF11 KPNA3 KPNA4 KPNA6 KPNB1 KRT15 KTN1 LAMA1 LAMA4 LAMB1 LAMB2 LAMB3 LAMC1 LATS1 LDHB LDOC1 LINGO1 LPL LRP11 LTF MACF1 MAP1A MAP3K5 MAP3K8 MARCHF7 MAT2B MATR3 MBD2 MDK MED12 MED15 MEF2D MGA MKRN2 MPHOSPH10 MRE11 MRPL51 MT-ATP8 MT-CO1 MT-ND2 MT-ND4 MTIF2 MTR MTUS1 MYEF2 MYH11 MYH7 MYH9 MYL9 MYO10 MYO18A MYO6 NAA80 NAP1L3 NAPB NCF1 NCKIPSD NCOA3 NCOR1 NDE1 NDUFS2 NEFH NFASC NFE2L3 NFKB1 NKTR NOP53 NPM1 NUB1 NUCB1 NUCKS1 NUMA1 NUP58 OPTN OSTF1 P3H2 P4HA1 P4HB PACSIN1 PAFAH1B1 PAK1IP1 PCBP2 PCF11 PCM1 PCNT PDCD6IP PDE8B PDIA3 PDS5B PECAM1 PEG3 PFDN5 PFKP PGBD4 PHC1 PHIP PIAS2 PIAS3 PIK3R1 PIK3R2 PIK3R3 PKM PLEC PLEKHG3 PNLIP PPA2 PPARG PPL PPP1R12A PPP3R1 PRKCB PRKCG PRMT2 PRNP PRPF40A PRRC2A PRSS1 PSMC1 PSMC2 PSMC3 PSMD1 PSMD2 PSMD4 PSMF1 PTK6 PTPN18 PTPRE RAD54L2 RANBP2 RANBP9 RASA1 RASA3 RGS1 RGS12 RHPN2 RNF20 RNF40 ROBO3 ROCK2 RPL14 RPL18A RPL19 RPL23 RPL26 RPL31 RPL4 RPL6 RPL7A RPLP2 RPS13 RPS15 RPS15A RPS2 RPS20 RPS23 RPS27 RPS7 RRP1 RTN4 RUNDC3B S100A9 SAFB SAMD4A SART1 SASH1 SCN1B SDCCAG8 SEC23IP SEC62 SELL SERBP1 SERPING1 SERTAD1 SET SETD2 SF3B1 SF3B2 SFSWAP SH3YL1 SHTN1 SIRPA SKIC3 SLC2A10 SLC4A1AP SLC9A1 SLU7 SMAD5 SMARCA1 SMARCA5 SMARCC1 SMARCC2 SMARCE1 SMG1 SMG5 SMYD2 SNAP25 SNW1 SOD1 SORBS1 SP1 SP3 SP8 SPARCL1 SPTAN1 SPTB SPTBN1 SPTBN2 SRC SREBF2 SRGAP1 SRGAP2 SRPRA SRRM2 SRRT SRSF11 STARD13 STK11IP STS STX7 SUGP2 SULF1 SUPT5H SYNCRIP SYNE1 SYNE2 SYNJ2 SYNPO2 TACC1 TACC2 TAF1 TANK TCERG1 TCF7L2 TF TFAM THBS2 TJP1 TLN1 TNFSF10 TNPO1 TNR TNRC6A TOGARAM1 TPM3 TPT1 TRA2B TRAFD1 TRIM37 TRIM38 TRIM41 TRIO TRIP11 TSHZ3 TTI1 U2SURP UACA UBAC1 UBAP2 UBC UBE2E3 UBE2J1 UBQLN1 UBQLN2 USP9X UTRN VIM VPS39 WAC WBP4 WDR91 WWC1 XPO1 XPO4 XPO6 XPO7 XPOT YWHAB YWHAE ZBTB16 ZC3H13 ZCCHC17 ZFHX4 ZFP91 ZFYVE19 ZGPAT ZHX1 ZMYM1 ZMYM6 ZMYND8 ZNF133 ZNF24 ZNF286A ZNF382 ZNF451 ZNF655 ZNF675 ZNF91
Column: pgen.0030082.st003.xls-18-Unnamed_5
Caption: performed under stringent selection conditions requiring simultaneous activation of two independent auxotrophic reporter genes, HI**S3**  Sequences of Positives Identified in Y2H SearchesSearch ID is an identifier given each Y2H mating event (see Materials and Methods). Positive ID is a unique identifier given to each positive colony picked in Y2H searches. RefSeq ID, Gene Symbol, and Entrez Gene ID refer to gene designations in the NCBI database (http://www.ncbi.nlm.nih.gov/entrez/query.fcgi?db=gene). E_VALUE_EXP is the negative log of the E value produced by the highest scoring BLAST hit and has a maximum of 180 (corresponds to E value of 10E−180 or less). Amino acid coordinates of HD baits are indicated relative to NP_002102. Q-length repeats are shown in parentheses. HD bait sequences may be represented multiple times if more than one search generated positives. High-throughput sequencing was performed unidirectionally for identification purposes and does not necessarily represent the entirety of the clone. *Search ID 14291 (HD bait 1116–1196) was identified in a search using a complex bait library rather than individual bait clone.(3.2 MB XLS)  Click here for additional data file

Paper: PMC1866352
